Paper: PMC9197233
Source: Rummagene, which extracts columns of genes from supplementary tables. Genes are given as human symbols even where the study used another organism, and not in the table's order.

Column: fcvm-09-884031.nxml--Unnamed_0
Caption: Associated Protein 4 (CAVIN4), Growth differentiation factor 5 (GDF5) and Polypeptide N-acetylgalactosaminyltransferase 15 (GALNT15) (**Table 3**)  DEGs consistently regulated by mechanical stressAMIGO2STK38LCAVIN4GDF5GALNT15
Genes (5): AMIGO2 CAVIN4 GALNT15 GDF5 STK38L

Column: fcvm-09-884031.nxml--Unnamed_3
Genes (10): ACKR4 ANKRD33B CENPP FAM107A GALNT15 GDF5 IFIT1 PDE7B TOX ZNF367
